Paper: PMC9837035 (part 4 of 4)
Gene lists read by software from the paper's tables and supplementary files (Rummagene). Names were converted to human gene symbols, whatever the organism studied; row order is not kept.

Column: 41467_2022_35404_MOESM4_ESM.xlsx-Sup_Table2-Unnamed_0
Genes (24): ASH1L, CARM1, DNMT1, DOT1L, EZH1, EZH2, KMT2A, KMT2C, KMT5A, NSD1, NSD2, NSD3, PRDM9, PRMT1, PRMT3, PRMT6, PRMT7, PRMT8, SETD2, SETD7, SMYD1, SMYD2, SUV39H1, SUV39H2
